Paper: PMC8432736 (part 2 of 2)
Source: Rummagene, which extracts columns of genes from supplementary tables. Genes are given as human symbols even where the study used another organism, and not in the table's order.

Column: jvi.00685-21-s0001.xlsx-Individual_proteins-Unnamed_6
Genes (394): MUC7, P2RY8, NTN3, PCDHB10, MUSK, NPSR1, PCDHB5, P2RY11, NGRN, NLRP3, NOX1, NPC2, NPBWR2, NRN1, NTN5, NBL1, NLGN4X, NPPB, NTSR1, OR2C3, MYOF, NAE1, NT5E, NAPSA, MUC20, PKD2L1, PDIA6, NCR2, PLA1A, NXPE1, NTSR2, PCDH8, NCAM1, NGFR, PGLYRP4, PCDHB7, PLAC1, PIGF, PIK3IP1, PIP, NTNG1, PLA2G2E, PANX1, PERP, NLGN2, P4HB, NMUR1, PAQR6, NBEA, OIT3, OSMR, PKD2, NDNF, PGLYRP2, NIPA1, PCDHGB7, PCDHA6, NETO2, ODAPH, P2RX3, PLA2G2D, NPBWR1, NXPH3, OLR1, OMG, PCDHAC2, PLA2R1, PAEP, PIANP, OGN, PCDH10, PDGFRL, PECAM1, NRSN2, NPVF, PDGFA, PIGU, NETO1, NLGN4Y, PCDHB3, NXPE4, NLGN1, MUC22, P2RY13, PDYN, NIPA2, PCDHA1, C14orf180, PCDHGA3, OXTR, PLA2G10, PCSK9, NKAIN1, PCYOX1L, PGLYRP1, OLFM3, PDGFB, PDGFRB, OOSP2, OTOR, MUC4, OBP2B, OPALIN, PAQR7, NOTCH2NLA, PCDHGA5, OPRL1, PCDHGA12, PCDHA10, PF4V1, PCDHGB6, PCDHA3, PCDHGA9, NKAIN2, OLFML2A, PKD2L2, OCLN, NPC1L1, PLLP, PCDHGB1, PCDHA4, NTM, NINJ1, PHEX, PCDH1, NLGN3, PIBF1, NMUR2, NRG2, PAPLN, NMU, NAALADL2, NFASC, PIGP, NPS, OSM, OSCAR, PGA4, NHLRC3, NOMO1, OMD, PLAU, NIPAL1, PCDHB4, PIGQ, OTOL1, NXPH1, PLA2G5, NCMAP, PDCD1LG2, NTS, PANX3, ORAI2, OLFML1, NOTCH4, PILRA, NKAIN3, PGA5, NAXD, NRP1, NPIPB15, NPFFR2, ORM2, PGRMC1, OTOA, OTOP1, PDGFC, NRG1, NPR3, NECTIN1, PCOLCE, NRXN1, P2RX2, NODAL, PATE2, PLGLB2, NEGR1, OPN3, NPTXR, NOTCH2, NRG3, PCDH17, PCDHB8, NOX5, NMB, OSCP1, NRN1L, PCDHGA8, NPB, MUCL1, PDCD6IP, NGEF, PCDHA2, PILRB, OPRPN, PCDHB11, NRP2, PLA2G12A, ORAI1, NPFFR1, P2RY2, PCDH11Y, PCYOX1, OXGR1, NALCN, PCSK7, PAQR4, PAM, OXER1, PCDHA7, NFAM1, MUC21, PLA2G7, NRG4, PCDHGA6, P2RX7, PDPN, PAQR8, PCSK2, OPN4, PIGZ, PGC, PGF, PKDCC, NPPA, PCDHA8, PCDHGB2, NCSTN, PAG1, NECTIN3, NUCB1, NDP, NOX4, NOMO3, PCDHGB4, PARM1, NXPH2, NECTIN2, NCR1, NECTIN4, NTNG2, NOTUM, PAQR5, PCSK1N, NCR3LG1, NPY, PLA2G12B, NTF3, NTRK1, PLGRKT, OLFM1, PLAUR, ODAM, PLA2G1B, PDCD1, PCDHB13, NCR3, NAALADL1, PCDHGA2, PCDHGC3, P2RY6, OSTN, NMS, NPW, OAS1, NRTN, OCSTAMP, OPTC, PLA2G2F, PEAR1, PCDHB15, NKAIN4, PCDHB2, OPRK1, PDGFRA, OPN1LW, NTF4, NAMPT, NGF, PIGBOS1, PLAT, MUCL3, PCDHB14, PDGFD, PCDHGA10, P2RX4, NDFIP1, OVCH1, NRROS, NPY4R, NTN1, PCDHGA11, PCDHB1, PCDH20, P2RX5, NYX, PACC1, NXPE3, NAXE, PCDHA9, P2RY14, OPN1SW, NTRK3, NELL2, NPR2, MYADM, PATE3, MZB1, MYDGF, NPY5R, OCA2, NPPC, NKG7, P2RY10, NRXN3, NDFIP2, NPFF, NCAN, NOTCH1, OPN5, NINJ2, PDLIM5, ORM1, NOG, OPRM1, OSTC, PCDHGB3, PCDHB12, OTOS, NSG1, PCDHGC4, NTN4, NRCAM, PLA2G3, PIGR, NPR1, P2RX1, OBP2A, NPHS1, PAQR9, NXPH4, PIEZO1, PLP1, NPY1R, NOX3, OR2L13, PCDHB6, PANX2, NAALAD2, PGLYRP3, P2RY12, NMBR, PCDHGA4, PIGO, PCDHGC5, PATE1, MXRA8, OXT, P2RY1, OPRD1, NIPAL4, NTRK2, PARD6A, NKD2, OPN1MW, PCDHB16, PLAC9, PLA2G2C, PF4, PLG, NOTCH3, PCDHA13, PCOLCE2, NPTN, PCSK5, MYOC, P2RY4, OLFM4, PLA2G2A, NPY2R, PKD1L2, PLB1, PI15, NENF, NID1, PCDH9, PCDHB9, ORAI3, P2RX6, PI16, NEU1, PI3, OLFML2B, PCDH18

Column: jvi.00685-21-s0001.xlsx-Individual_proteins-Unnamed_7
Genes (429): SEC61G, SIGLEC15, SEMA3A, RSPO1, PRRG2, RHCE, SIRPG, RXFP3, PMEL, SEMA3B, RNASE10, PPP1R3F, SELENOP, PON3, PRIMA1, SCGB1C2, SCGB2B2, RTN4RL2, RHD, PROM2, SCGB1C1, PSENEN, PTPRC, SEMA3E, RSPO4, ROR1, PRSS48, SERBP1, SCGB1D1, SIGLEC12, PLXNA4, SCTR, PLTP, PSG5, S100A7, RNASET2, R3HDML, S100A13, PRR4, PROZ, PRADC1, PLXNB2, SERPINE2, SIT1, PTPRM, PTPRJ, PRRT1, RNASE3, PTGDS, RNLS, PRSS3, PNPLA2, PRSS38, PSCA, RHBDD2, PRRG1, RHBDD1, PTPRT, PRAP1, SGCG, SERINC3, SEMA3C, PPIA, SEMA4C, SCGN, RNPEP, PPBP, SLAMF1, SERPINC1, PLXDC2, PTGDR2, SCAMP5, PSG2, SELE, SCG5, PROS1, REG3A, SERPING1, SCGB1D2, SGCD, PTAFR, PTHLH, SERPINA5, SIGLEC10, SELPLG, RPSA, SEMA4A, PLXNA1, REG4, PODN, PTGFR, PVRIG, PTN, PLVAP, SCARF1, SDC2, PRKCA, RNF180, PTH, SIGLEC8, RIPOR2, POTED, SIGLEC1, SELENOW, PSAP, PTPRN, RECK, SFTPB, PSORS1C2, SERPINE1, PRND, PRL, POMC, RHCG, SEMG1, RNF43, RTN4RL1, PTGDR, PRSS27, SCARB1, PLXDC1, SCN1B, SERPINF2, PSEN1, SHISA4, SCPEP1, PLPP7, RXFP4, PROKR1, PSG7, SCNN1A, SIDT1, RHAG, PRXL2A, PTPRE, RNASE9, SIGLECL1, RRAS2, SEMA6D, SCUBE2, SEMA5A, SDF2, S100A8, PTGER4, PLXNA2, PON1, ROBO4, PORCN, PROKR2, PTTG1IP, PLXNC1, RETN, PRSS23, RLN1, PRB2, PLSCR4, PTCH1, SIGMAR1, PRB3, SIGLEC5, RAET1L, PSG6, PRSS57, PSG8, SCN10A, SERPINA9, SIRPA, PLXND1, RNF130, RHEB, QRFPR, PNLIPRP1, RAET1G, RELL2, SAA2, S100A9, RRH, SERPINB3, ROS1, SIGLEC6, ROBO2, RGS9BP, RSPO3, PTPRD, PRSS2, SIRPB1, PSG1, SIRPB2, SEMA4G, REG1A, PM20D1, PROCR, QRFP, PTPRK, RS1, SDK1, PSG4, RESP18, SCN9A, RELL1, SCNN1G, RNASE8, SCGB3A1, RHBG, SDC3, SIGLEC7, RSPRY1, SEMA4F, PNLIPRP2, PTH1R, PNLDC1, RNASE13, SIGIRR, RAMP1, S100A12, POPDC3, SLAMF7, PRELP, RNASE12, RLN3, RTP1, PNLIP, SERPINB5, PRSS58, RNASE4, RBP4, PPM1L, RTN4R, PTPRS, SAA1, PROC, SCUBE1, SIGLEC9, ROBO3, RHBDL2, SFRP5, SFTPA1, SGCE, PRSS36, RAET1E, PLSCR2, SEMG2, RSPO2, SIRPD, SERPINF1, PSEN2, PSPN, RAMP3, SCGB1D4, PRMT8, SAMD1, RNASE1, SDC1, SCG3, RGMA, SCN5A, RNF215, RNASE7, SHISA2, PTPRB, SIGLEC11, PRSS55, SGCZ, PRSS53, SCT, PTH2R, SHBG, SCIMP, RNF150, PRSS35, RGMB, PTPRCAP, SHISA5, PTPRA, SAA4, SEC23B, RLN2, SEZ6L, PVR, PNOC, PRRG3, PSG11, RHO, PRSS33, S1PR2, RXFP1, SCG2, PODXL, PTX3, SEZ6L2, SIGLEC14, PLPP1, SBSPON, PRSS21, PTPRR, PRLHR, PTPRH, SCNN1B, SEMA6A, RGR, SERPINA7, SBSN, PROK1, PPT1, PLPP3, PTPRN2, PTCH2, PTPRG, REG3G, PRLR, PRR27, SCNN1D, SCGB1A1, PTGER3, SEMA4D, PRLH, PODXL2, PXK, SFTPD, SFRP2, PNLIPRP3, RNFT2, PTPRF, SERP1, PRSS37, SGCB, RARRES2, SECTM1, PTGFRN, RTL8C, SERPINA6, PRSS22, PRRG4, SEZ6, SDCBP, PSG9, PROM1, SERINC1, PROK2, RNASE11, PRSS54, S1PR1, SERPINA10, SERPINE3, REEP2, RYK, SERPINB2, SERPINA4, PTCRA, SCN4A, RNASE6, PRR7, SFN, PMP22, PMCH, POPDC2, SCARA5, SFRP4, SHISAL1, PODNL1, PTGIR, RTP2, SEMA6C, PPY, RXFP2, PRTN3, SERPINI2, REN, PRCD, PTEN, RETNLB, PXDN, PTX4, SERPINA3, SERPINA12, PRSS8, PRNP, PRRT2, PTK7, S1PR4, SELL, SLAMF6, PTGER2, PTH2, REG1B, PLXNB1, PLPP2, PRF1, PRKCH, SEMA7A, SCARA3, S1PR5, PLSCR1, SELP, ROR2, SCRG1, PRSS1, RELT, RET, SCN4B, PSAPL1, RFTN2, SGCA, PLP2, PYY, PYM1, SCGB3A2, PSG3, SCN2B, SFTPC, RXYLT1, SFRP1, SCN3B, SDC4, QSOX1, PLSCR3, SFTA2, SERPINA1, PTGER1, RAMP2, PRRT3, SERPINA11, PRG2, QPCT, SEMA3F, RTBDN, S1PR3, SFTPA2, PTPRO

Column: jvi.00685-21-s0001.xlsx-Individual_proteins-Unnamed_8
Genes (436): TAAR5, SLC16A8, STX4, TAS2R39, TAS2R3, SVBP, SORL1, SLC43A1, TAS2R60, SLC7A8, SLC16A1, SLC22A6, SLITRK3, SSTR5, SYNDIG1L, SLC2A2, SPINK7, SMPDL3A, SLC1A4, SLITRK6, SLC2A5, TAC4, SUSD4, SLC1A7, SLC30A10, SPOCK1, SPACA3, SLC26A11, SNAP23, TAFA5, SPRED1, TEX29, TEX101, SLCO6A1, SLCO1B1, SMOC2, SLC46A3, SPINK6, SPAG11B, SLC27A3, SLC41A2, TACR3, SLC14A1, SLC24A5, SLC1A6, SLC7A3, TACR2, SLC39A12, ST6GAL1, STC1, TAPBPL, ST6GALNAC6, SUSD6, SLC2A6, SLC6A7, SMPD3, SLC18A1, SLC36A4, TAC3, TECTB, SLC5A10, SLC28A2, TAS2R8, SPINT3, SLC6A8, SLCO4C1, SLC6A15, ST7, SORBS1, SLC17A7, SLC22A4, SLC7A11, SOD3, SPINK14, SLC16A3, TAAR6, SORT1, SLPI, SLC4A7, TAS1R2, SPG11, SLC50A1, SPOCK3, TAS2R5, SLC31A1, SLC2A1, SLC6A20, SPINK1, SLC5A3, SULF1, STEAP2, SLC51A, SUSD5, SLC5A6, SLC52A1, SLC6A12, SLC33A1, SLC5A9, SSTR1, SUSD1, SLC26A7, SLC5A12, SUSD2, SLC15A2, SLMAP, TCN2, SLC26A6, SLAMF8, CRIPTO, SLC19A3, TAS2R7, SLC31A2, SLC38A6, SLCO1B3, SLC38A7, SLC13A4, SLITRK1, SLC26A3, SLCO1C1, SLC4A10, SLC18B1, SLC18A2, SLCO5A1, SLC7A5, SSTR3, SLC22A12, SMPD2, STEAP1B, SLC38A3, SPON1, SLC12A6, SLC12A8, SLC30A7, SLC29A1, TAS2R13, SLIT3, SLC19A2, TAS2R45, SLC7A2, SLCO3A1, SYNGR2, STARD3NL, SLC16A10, SLC2A4, SLC5A1, SYT14, SLC4A4, SLC3A2, SLC23A2, TAS2R40, SLC16A4, SLC13A1, TAS2R38, SLC35F2, TARM1, SLC7A1, TCTN3, TAS2R46, SYNDIG1, SLC12A2, SLC22A1, TACSTD2, SLC11A1, SLC7A6, TCTN2, SYT8, SLC12A3, SLC44A2, SLC6A5, SLC38A1, SOSTDC1, SLC20A2, STEAP4, SLC6A4, STX1A, SLC6A17, SSTR4, SPATA20, SLC22A11, SLC9A3, SLC35D2, SLC6A14, SLC15A3, TAFA4, SLC7A7, SLC4A8, TAFA3, TAS2R42, SLC4A2, SLC38A5, SPOCK2, SLC16A7, SLC22A14, SLC22A5, SPA17, SLC7A9, SLC9A6, STOM, SLC22A9, SLC28A3, SLC44A5, SLC2A12, SLC6A18, SNCA, TEX264, SLC23A1, ST3GAL2, SLC52A3, SLC8A1, SLITRK2, SLC2A8, SPINT4, SLC10A6, STEAP1, TACR1, SPP1, TAS2R4, SLC12A1, ST14, SPINK5, ST3GAL3, SLC6A2, SLC39A2, SLC10A2, SLC36A1, SLC26A8, SLC5A5, SLC5A8, SPINT2, SLC8B1, SLC26A1, SPX, TAS2R43, SLURP1, SLC6A13, SLC27A4, SLC22A2, SMR3B, SPACA4, SLC39A3, TAFA1, SPAM1, SLC24A3, SMIM29, STYK1, SPACA5, SUCNR1, SLC6A19, SLC13A3, SRPX, SLC35G2, SLC9A1, SLC39A9, SLC46A2, SPACA7, SLC22A13, TAAR1, SLC2A3, SLC30A6, SLC1A2, SLC22A8, SLC41A1, SLIT1, SLC39A4, SLC34A2, SLC5A11, SLC36A2, SLC17A4, ST3GAL1, SLC30A8, STOML3, SLC23A3, SLC44A4, SPINK8, SPATA6, SLC29A2, SLC7A13, SLCO2A1, SLITRK4, SLC38A4, SMO, TAS2R1, SLC34A1, TAS2R19, SPACA1, SLC2A9, SV2A, TAAR8, TAAR9, SPINK13, SRPX2, SLC22A17, SLC43A3, TAS1R1, TAS2R41, SLC22A16, SPN, TAGLN2, SLC26A2, SLC16A6, TBXA2R, TCTA, TAS2R50, SPARCL1, SLCO1A2, SLC12A9, SLC43A2, SORD, SST, SLC22A10, TAS2R10, SLC26A5, SPINK9, SYNGR4, SLC11A2, SLC45A3, NHERF1, SLC6A11, TAS2R16, SV2B, SLC1A5, SLC45A2, SUSD3, SMAGP, TAS2R14, SLC16A14, SRI, SPINK4, SLC39A6, STIM1, STATH, SLC3A1, TCTN1, TAS2R30, SLC47A1, SLC9A5, SLC22A23, SLITRK5, SLURP2, SLC47A2, SLC39A1, SLC39A8, TAOK3, SLC27A1, SLC4A1, SLC6A16, SLC2A10, SLC6A9, SLC2A7, SV2C, SLAMF9, SLC17A3, SLC6A6, SLC29A4, SLC38A2, SLC41A3, SOST, SLC51B, SLC28A1, SLC9A7, SLC34A3, SLC13A2, STARD3, SLC67A1, SLC8A3, SPNS3, SLC10A1, SLCO2B1, SMR3A, SSC4D, SLC1A3, SSTR2, TAC1, SPCS1, SLC6A3, STC2, SLC30A5, SPINT1, SPACA6, SLC36A3, SPMIP8, TAS2R31, SLC24A4, SLC27A6, STBD1, STIM2, SLC1A1, STXBP3, TAAR2, SLC15A1, SLC6A1, SLC29A3, SLC7A10, SMIM1, SMPDL3B, SLC39A14, SLC10A4, SMPD1, SLC19A1, SLC22A7, SNORC, SLC10A5, SLC5A7, TAPT1, STOML1, TAS2R20, SLC30A1, SMOC1, SSPN, SLC5A4, SLC2A13, SLC8A2, SLC9A2, SRGN, SPINK2, STX3, SMIM7, SLC44A3, SLCO4A1, SLC13A5, SLC40A1, SLC2A11, SMIM23, SLC46A1, STRA6, TAS1R3, SLC39A5, TAS2R9, SLC26A4, TEK, SLC16A5, SLC22A25, SYT15, SPON2, SLC9B1, SLC5A2

Column: jvi.00685-21-s0001.xlsx-Individual_proteins-Unnamed_9
Genes (399): TNFRSF1B, TMEM92, UPK1A, ZPLD1, TLR5, TGFBR1, VSTM2B, XCL1, TTYH2, VTI1A, TMIGD3, TMEM50A, WFIKKN1, VSIG8, TULP1, WNT3A, TNFSF8, VSIR, UNC5C, TFPI2, TPCN2, TMEM88, TFRC, VWA1, WFDC1, UMOD, TICAM2, VSIG2, WNT7B, TMEM161A, TTYH3, TIMP1, TUB, TRAT1, TIMD4, TFPI, VMO1, TNFRSF6B, WFIKKN2, VWF, TRH, VWA3A, TP53I11, VLDLR, UPK3A, VN1R1, TMEM132D, WFDC12, YIF1B, TMEM67, TRPM5, TMEM44, UGT2A1, TMEM140, VIT, UPK3B, VASH2, TMC5, TSHR, ZDHHC3, ULBP3, TSPAN12, TRPC7, WNT2B, WNT5B, WNT5A, TSPAN33, VCAM1, UCN, WFDC8, TMPRSS2, TM2D1, TSHB, ZDHHC5, TMEM63A, TMEM9, WNT10A, TMC3, TMEM169, THPO, XKR8, VDAC1, TSPAN19, TGFB1, TRHDE, TMC7, TNFSF15, TMEM213, TMEM154, TMEM95, TMEM163, TSPAN15, TSPAN9, TREM2, TRPV5, TNFSF9, THY1, UPK1B, TFF1, TPSB2, TRPM6, TRABD2A, TRPC4, ZPBP, TRPM2, TMEFF2, TNFRSF13B, TMEM47, TMEM150A, TSPAN3, TMEM8B, TMED10, TNFRSF18, TM4SF5, TSPAN7, TF, TRPC6, TSPAN32, VASN, SMIM43, UGT2A3, XKRX, STING1, WNT8B, TMEM229B, ULBP1, WNT7A, TMPRSS7, THSD4, TNFRSF21, TSPAN6, VWC2L, ZG16, WFDC10A, TGFA, TM4SF1, VPREB1, TNFRSF10A, WFDC2, ULBP2, ZG16B, UBAC1, TRPM8, TXN, VNN1, ZMYND19, TREML2, VANGL1, VSIG4, TRPC5, TRPM7, TYRO3, VASH1, TLR3, TMPRSS11B, UGT3A2, TNFRSF1A, WNT4, TPBGL, UBL3, TSKU, WWP1, TNFRSF19, TMPRSS11A, TM4SF4, WIF1, TMEM273, THNSL2, WFDC9, TGFBR2, TMEM167A, TULP2, WNT3, ZPBP2, TTR, TREML1, VANGL2, TMIGD1, TMC2, ZACN, TIRAP, VSTM2A, TPSD1, TINAG, XCL2, TLR9, TSPAN14, VIP, UNC5A, TGFBR3, TRAF3IP3, WFDC3, TMEM139, VSTM5, XPNPEP2, ZP4, TMC1, TPO, TRPV4, TUFT1, WNT9B, TLR2, TMEM86B, TMPRSS11D, XCR1, TNFRSF10B, TMEM200A, TRARG1, UPK3BL1, UNC5CL, TNFSF10, ZP2, TMEM108, TIMP2, TREH, TPBG, TMIE, WFDC13, VOPP1, TM4SF18, WNT1, WNT10B, TSPAN8, TRO, TMC4, TMEM97, TMEM39A, VEGFD, TNFSF13, TMPRSS12, WNT8A, YKT6, TM7SF3, TSPAN16, TGM2, TOR2A, ZFYVE27, TRIL, TMEM81, TMEM256, TRHR, TMEM59, TNFRSF11A, TRPC1, TGOLN2, TMEM182, TMEM184B, WNT11, VWC2, TNFRSF17, TP53I13, TLR8, TMEM204, TRPV3, VSTM4, TLCD3A, TM4SF19, TIGIT, TSLP, TMEM86A, TTYH1, XG, UTS2R, VN1R2, VIPR2, THBD, THSD1, VTCN1, TSPAN18, TSPAN13, VCL, TNFRSF11B, TMPRSS9, TNFSF13B, ZP1, UGT3A1, ZP3, UTS2B, UCMA, VEGFB, TWSG1, WFDC10B, TMEM132B, TFR2, TIMP3, CCN4, TNFSF12, TLR1, TXNDC16, TLR6, TMED1, TLL1, TRPM3, TNFRSF9, TNFRSF10C, VSIG1, TNFRSF8, TMPRSS11E, TMEM167B, TGFB3, VASP, TXNDC15, VN1R5, TNFRSF12A, TPCN1, TSPAN4, VN1R3, TMEM156, TGFB2, VN1R4, TMEM79, TMEM65, TIMP4, UCN3, TMEM222, TMPRSS6, TMEM106A, TMEM178A, TMPRSS15, UTS2, UMODL1, TM9SF2, TMPRSS4, TMEM205, VGF, TREM1, PGAP6, TINAGL1, TSPAN2, UNC5B, TFF2, VSTM1, UCN2, TMPRSS13, VSIG10, XPR1, TMX1, TMEM190, WNT9A, VTN, TNFSF4, TNN, ZNRF3, VEGFA, TNFRSF4, CCN5, TMPRSS5, TMEM120A, TMEM25, TNFSF14, TLR7, TMEM132A, TNFRSF14, TULP3, TNF, TMEM198, WFDC11, TLR10, TRPV2, TRIM72, TGFBI, TMX2, TLR4, TPSAB1, YIPF3, WNT2, TRPV1, VMP1, TNFSF11, TMPRSS3, UBAC2, TSPAN1, WNT16, TSPAN31, TSPAN5, TMEM123, TNFRSF13C, TRPA1, TREML4, TGFBR3L, TMEM89, TNFRSF25, TYROBP, VNN2, TMEM91, TIE1, TMEM130, TNFRSF10D, YBX1, TNFSF18, TRPV6, THOP1, UBE2B, TMEFF1, XK, THEM6, TMEM134, VIPR1, TMIGD2

Column: jvi.00685-21-s0001.xlsx-Heterodimers-Unnamed_1
Genes (41): BMPR2, CHRNB2, AMHR2, B2M, ATP1B1, ADRA1B, CXCR4, CEACAM6, CYBB, CHRNA10, CHRNB4, CNGB3, ATP1B2, ATP1B3, EPHA2, CNGB1, ACVR2A, CD22, AMIGO2, ADIPOR2, CD8B, CD3E, CXCR3, ASIC3, CD79B, ASIC5, ACVR2B, ATP4B, AMIGO3, CLCNKB, TGFBR2, KCND2, DRD4, ERBB2, AOC3, DRD2, DUOXA2, CD81, CLEC4D, CSF2RB, ASIC4

Column: jvi.00685-21-s0001.xlsx-Heterodimers-Unnamed_3
Genes (63): IL1RAP, GRIK3, IL17RD, HTR1A, RGMA, GLP1R, IL17RC, GLRB, IL18RAP, ENG, CXCR5, IL6R, HLA-DRB3, GRIN2B, IL13RA1, IL6ST, B2M, HLA-DRB5, IGF1R, IL17RE, GP1BB, ITGB1, IL20RB, ERBB4, CRLF2, CSF2RB, HTR3A, ENO2, DPP4, IL12RB2, IL17RB, IL2RG, IFNAR2, IL12RB1, GRIN2A, LILRA4, CRHR1, GJA8, HLA-DRB4, CFC1, GABBR2, RGMB, GRIK5, OSMR, HCN4, HTR1B, CRIPTO, GJB4, ERBB3, GRIN2C, HLA-DOB, MTNR1B, HCN3, GRIK1, CD247, MTNR1A, IL10RB, TGFBR3, LIFR, HJV, GRIN2D, PAQR8, IFNGR2

Column: jvi.00685-21-s0001.xlsx-Heterodimers-Unnamed_5
Genes (62): KCNH2, KCNE1, ITGB3, MOG, ITGB2, KCNS3, ITGB1, KCNJ16, KCND2, NLGN3, LRFN2, KCNJ6, OPRL1, KCNJ9, CNR1, KCNA5, KCNG3, PLXNA2, KCNQ1, KCNQ3, ITGB7, NPHS1, OPRK1, KCNJ5, FLT1, MCOLN3, KCNS1, KCNE2, KLRD1, LRFN5, KCNA2, LTB, KCNA6, NRXN1, SSTR2, NRP2, KCNK9, NLGN2, ITGB5, KCNG4, KDR, XK, MEP1B, KCNS2, PLXNA1, OPRD1, MCOLN2, B2M, PLXNA4, KCNJ4, LRFN4, LRFN3, KCNV1, ITGB6, TRPV5, KCNH6, HCST, NDFIP2, FLT4, KCNG1, KCNA4, ADRA2A

Column: jvi.00685-21-s0001.xlsx-Heterodimers-Unnamed_7
Genes (46): PDGFRB, SERPINA5, SCN5A, TGFBR2, ACVR2A, TRPC4, P2RX5, SCN10A, TRPV3, SSTR3, P2RX4, SSTR5, STIM2, TRPV6, TAS1R3, PANX2, SLC7A5, SCN9A, SLC7A11, UPK3A, AMHR2, SGCD, SLC7A9, TLR1, TLR6, UPK3B, VANGL2, TRPC5, SLC51B, ENG, ACVR2B, SLC7A6, P2RX2, PLXNB2, CCR5, P2RX6, CALCRL, SLC7A8, SCN4A, SLC7A7, PVR, TIE1, P2RX3, BMPR2, SERPINE1, SLC7A10
